Gene lists read by software from the paper's tables and supplementary files (Rummagene). Names were converted to human gene symbols, whatever the organism studied; row order is not kept.

Genes (6): IL10, IL1B, IL2, IL3, IL4, IL6
Column: cells-08-00620.nxml--Cytokine
Caption: detected in healthy subjects are inflammatory. A summary of these regulators is shown in **Table 3**  Regulatory and inflammatory cytokines present in varying concentrations on the ocular surface. Adapted from [23]. IL, interleukin; TNF, tumour necrosis factorIL-1IL-2IL-3IL-4IL-6IL-8IL-10TNFα

Paper: PMC6627738
